Paper: PMC9782414
Gene lists read by software from the paper's tables and supplementary files (Rummagene). Names were converted to human gene symbols, whatever the organism studied; row order is not kept.

Column: RAF-22-0068.nxml--Gene
Caption: in isolated cells and statistical comparisons of fetal and adult cells are presented in **Table 1**  Relative gene expression of 2−ΔCt of genes presented as mean ± s.e.m. for each cell type. Comparisons are between fetal fibroblasts (n = 6) with adult fibroblasts (n = 4) and then between fetal GREL cells (n = 7) with adult ovarian surface epithelial cells (n = 5) or granulosa cells (n = 5)HMGA2TOX3FBN3GATA4ERBB3DENND1AFSHB (exon 3)RAD50TGFB1I1INSRARFSHRZBTB16AMHIRF1PLGRKTC8H9orf3KRR1RAB5BMAPRE1FDFT1NEIL2YAP1ARL14EPSUOXERBB4LHCGRTHADA
Genes (27): AMH, AR, ARL14EP, DENND1A, ERBB3, ERBB4, FBN3, FDFT1, FSHB, FSHR, GATA4, HMGA2, INSR, IRF1, KRR1, LHCGR, MAPRE1, NEIL2, PLGRKT, RAB5B, RAD50, SUOX, TGFB1I1, THADA, TOX3, YAP1, ZBTB16
